Paper: PMC7665047
Source: Rummagene, which extracts columns of genes from supplementary tables. Genes are given as human symbols even where the study used another organism, and not in the table's order.

Column: 41398_2020_Article_1058.nxml--Gene
Caption: After QC, 47**2**  EWAS resultsCREB5IntergenicZBTB38PPIL1TRERF1ERC2
Genes (5): TRERF1 ERC2 ZBTB38 CREB5 PPIL1
